Paper: PMC12429469
Source: Rummagene, which extracts columns of genes from supplementary tables. Genes are given as human symbols even where the study used another organism, and not in the table's order.

Column: ijms-26-08686.nxml-Table_5-Target_Proteins
Genes (10): EGFR, ESR1, GAPDH, IL1B, IL6, PPARG, PTGS2, STAT3, TNF, TP53
